Gene lists read by software from the paper's tables and supplementary files (Rummagene). Names were converted to human gene symbols, whatever the organism studied; row order is not kept.

Genes (820): ABHD17A ACTB ACTN4 ACTR3 ADGRG1 ADNP AHSA1 AIP AKAP8 AKAP9 AKT1 ALYREF ANAPC13 ANO6 ANP32E AP1S2 ARF6 ARHGAP18 ARHGAP5 ARHGAP9 ARHGDIA ARHGDIB ARHGEF6 ARL6IP1 ARMC1 ARPC2 ARPC5L ARRDC3 ASF1B ASH1L ASPM ASXL1 ATAD2 ATAD5 ATF7IP ATM ATP2A3 ATP5F1A ATP5MC3 ATP5MG ATP5MK ATP8A1 ATXN2L AURKA AURKB BANF1 BAZ1B BBS7 BCLAF1 BDP1 BID BIN1 BIRC5 BOD1L1 BRD7 BUB1B BUB3 BUD31 BZW1 CAB39 CALM1 CALM3 CAMK4 CAP1 CAPRIN1 CAPZA1 CASP7 CASP8 CAVIN3 CBFB CBLB CBX3 CBX5 CCAR1 CCDC12 CCDC167 CCDC34 CCDC50 CCDC85B CCL4 CCL5 CCNB2 CCNY CCSAP CCT3 CCT4 CCT5 CD2 CD244 CD247 CD3D CD69 CD96 CDC20 CDC34 CDC37 CDC5L CDCA3 CDCA8 CDK13 CDK2 CDK2AP2 CDK4 CDK8 CDKN2C CDKN3 CENPA CENPC CENPE CENPF CENPH CENPN CENPS CENPU CEP104 CEP192 CEP55 CEP57 CFL1 CFLAR CGAS CHD4 CHRAC1 CIB1 CIP2A CISD3 CITED2 CKAP2 CKAP5 CKS2 CLIC1 CLSPN CMC1 CMC2 CNBP CNN2 CNOT2 CNOT9 CNP COPS4 CORO1A CORO1C COX17 COX20 COX5A COX5B COX7A2 COX8A CPNE2 CRTAM CRYL1 CSE1L CST6 CST7 CTBP1 CTCF CTSW CUL1 CXCR4 CXXC1 CXXC5 CYBC1 CYTIP DBF4 DBI DDX23 DDX24 DDX27 DDX39A DDX39B DDX42 DDX46 DEK DENR DEPDC1 DGKZ DHFR DHX15 DHX9 DKC1 DLGAP5 DNAJC5 DNAJC7 DNAJC8 DNMT1 DOCK10 DOCK2 DPF3 DPY30 DTYMK DUSP4 DUT DYNLL2 DYNLRB1 DYNLT3 ECHDC1 ECT2 EEF1D EHD1 EIF1AX EIF3B EIF4A1 EIF4A2 EIF4A3 EIF5B ELAVL1 ELOB EMC9 ENO1 ENSA ENY2 EOMES EPSTI1 ERBB3 ERH ERMP1 ERO1B ETS1 EWSR1 EZH2 FAM185A FAM50A FANCI FASLG FBXO5 FGL2 FGR FKBP3 FKBP4 FKBP5 FLAD1 FNBP4 FSCN1 FUBP1 FUNDC1 FUNDC2 FUS FXR1 FYN G3BP1 GATAD2B GBP1 GBP2 GCHFR GFER GFI1 GFM1 GGCT GGNBP2 GHSR GIMAP4 GINS1 GLS GMNN GMPS GNPDA1 GPN3 GPR171 GPR18 GPR183 GPR37 GPS2 GSAP GSPT1 GTF2B GUK1 GZMK H1-3 H1-4 H2AC20 H2AZ1 H2AZ2 H2BC21 H3C6 HAT1 HAUS6 HDAC2 HDGFL3 HELLS HERC6 HERPUD2 HINT1 HLTF HMCES HMGB1 HMGB2 HMGN1 HMGN2 HMGN3 HMGN4 HMGN5 HMMR HNRNPA0 HNRNPA1 HNRNPA2B1 HNRNPAB HNRNPD HNRNPDL HNRNPH1 HNRNPH3 HNRNPK HNRNPL HNRNPM HNRNPR HNRNPU HNRNPUL1 HOPX HP1BP3 HPF1 HSPA8 HUWE1 HYPK IDH2 IFIH1 IGF2R IKZF1 IKZF2 IKZF3 IKZF5 IL12RB2 IL16 IL33R ILF2 ILF3 ILK IMMT IMP4 INCENP INPP5B IPO7 IRF1 ISCU ISG20 ITGA2B ITGA4 ITGA6 ITGB1 ITK IVD JAK1 JPT1 KAT6B KCNAB3 KHSRP KIF11 KIF15 KIF20B KIF22 KIF23 KIF2A KIF2C KIF4A KIFC1 KLRB1 KLRC1 KLRK1 KNL1 KPNA2 KPNB1 KRAS LANCL2 LAT2 LAX1 LCK LCP1 LCP2 LEPROTL1 LIMD2 LITAF LMBR1 LMNB1 LNPK LPXN LSM2 LSM4 LSM5 LSM6 LSM7 LSM8 LUC7L2 LYAR LYSMD3 LYST MAD2L1 MAD2L2 MAGOH MAGOHB MAPRE1 MAPRE2 MAZ MBD2 MBNL1 MCM3 MCM4 MCM5 MCM6 MCM7 MCOLN2 MDH1 MDM4 MED30 MEF2A MEX3C MIER1 MIS18BP1 MKI67 MLLT6 MMD MND1 MPHOSPH8 MPHOSPH9 MRPL13 MRPL20 MRPL40 MRPL58 MRPS26 MT-ND6 MTA2 MTF2 MTHFD1 MX1 MXD3 MYBL2 MYO5A NAA40 NANS NAP1L1 NASP NBN NCALD NCAPD2 NCAPD3 NCAPG NCAPG2 NCAPH NCR1 NDC80 NDUFA1 NDUFA13 NDUFA5 NDUFAB1 NDUFB7 NEDD1 NEDD9 NFKBIB NFKBIZ NFYB NFYC NHERF1 NKG7 NLRC3 NME1 NOL11 NOLC1 NONO NOP56 NOP58 NPM1 NR4A2 NRF1 NSD2 NT5C NUCKS1 NUCLEOLIN NUDC NUF2 NUMA1 NUP210 NUP50 NUP58 NUSAP1 NUTF2 ORC6 OSBPL8 OSTF1 OTULIN OXCT1 PABPN1 PARK7 PARP1 PARP14 PBK PBRM1 PCBP1 PCBP2 PCLAF PCNA PDAP1 PDCD5 PDE3B PDGFD PDS5A PDS5B PFDN2 PFKP PFN1 PGAM5 PHF11 PHF5A PIK3R1 PIM1 PIP4K2A PITHD1 PLEKHF1 PLK1 PLK4 PMAIP1 PNN POC1A POLD3 POLR2E POLR2I PPA1 PPIA PPIG PPP1CC PPP1R12C PPP3CB PPP4R3A PPP6C PRDM1 PRF1 PRIM1 PRKAR1A PRKAR2B PRKCH PRPF40A PRPS1 PSIP1 PSMA3 PSMA7 PSMB2 PSMB4 PSMB8 PSMB9 PSMD1 PSME2 PSMG4 PSPC1 PSTPIP1 PTBP1 PTGER3 PTK2B PTMA PTPN12 PTPN2 PTPN22 PTPN6 PTPRC PTPRCAP PTTG1 PUM2 PVRIG QRICH1 R3HDM1 RAB19 RAB35 RAC2 RACGAP1 RAD21 RALBP1 RALY RAN RANBP1 RASGRP1 RB1 RBBP7 RBBP8 RBL1 RBM10 RBM14 RBM15 RBM25 RBM3 RBM39 RBM42 RBM8A RCC2 RCN2 RDX REX1BD RFC1 RFC2 RFC3 RGS1 RGS3 RINL RNASEH2B RNASEH2C RNF4 RNPEP RNPS1 RORA RPA2 RPA3 RPAP2 RPL21 RPL23 RPL26L1 RPL4 RPL6 RPLP0 RPLP2 RPS12 RPS15 RPS16 RPS17 RPS18 RPS2 RPS4X RPS5 RPS8 RRM1 RRM2 RSBN1L RSL1D1 RSRC1 RSRC2 RSRP1 RTF1 RUMY1 RUNX2 RUNX3 RWDD1 SAFB SAMD3 SAP18 SASH3 SATB1 SCAF11 SCG5 SELENOW SEMA6D SEPTIN1 SEPTIN11 SEPTIN6 SEPTIN7 SERBP1 SERPINF1 SETD2 SETX SF3A1 SF3A3 SF3B2 SF3B3 SF3B4 SFPQ SFXN1 SGO1 SGO2 SH2D1A SH2D2A SH3KBP1 SHCBP1 SIPA1 SIT1 SIVA1 SKA2 SKP1 SLC20A1 SLC25A24 SLC25A5 SLC25A6 SLC35A1 SLC37A3 SMARCB1 SMARCC2 SMARCE1 SMC1A SMC2 SMC3 SMC4 SMCHD1 SMIM19 SMNDC1 SMS SNRK SNRNP200 SNRNP40 SNRPA1 SNRPB SNRPD1 SNRPE SNRPF SNRPG SNTB2 SORT1 SP4 SPC24 SPC25 SPCS3 SPEN SPG21 SPRY1 SPRY2 SREK1 SRI SRPK1 SRRM1 SRRM2 SRRT SRSF1 SRSF10 SRSF11 SRSF2 SRSF3 SRSF4 SRSF6 SRSF7 SSB SSR4 SSRP1 ST3GAL4 STAG1 STAG2 STAT4 STK11 STK17B STK39 STK4 STMN1 STPG4 SUCLG1 SUMO2 SUN2 SUPT16H SUPT3H SUZ12 SYNCRIP SYNE2 SYTL3 TACC3 TAF15 TAF1D TBX21 TCEA1 TCERG1 TCF12 TERF1 TES TESC TGIF2-RAB5IF THRAP3 THYN1 TK1 TLN1 TMA7 TMEM107 TMEM129 TMEM71 TMPO TMSB15B TMSB4X TMX1 TNFSF9 TNPO3 TOP2A TOPBP1 TOX TP53 TPI1 TPM3 TPR TPX2 TRA2B TRAT1 TRIM22 TRIM28 TRIP13 TRIR TTF2 TUBA1B TUBA4A TUBB TUBB4B TUT4 TXK U2AF2 UBAC2 UBALD2 UBASH3B UBD UBE2C UBE2M UBE2S UBE2T UBXN2A UCHL5 UCP2 UHRF1 UHRF2 UNC13D USP1 USP10 UTRN UXT VPS28 VRK1 WDR1 WDR74 XCL1 XPO1 XRN1 XTBD1 YAF2 YBX1 YIF1B YWHAB YWHAQ YWHAZ ZBTB38 ZBTB41 ZCCHC8 ZFP36L1 ZFP36L2 ZNF367 ZNF512B ZNRF2 ZRANB2 ZWINT
Column: ADVS-11-2403095-s017.xlsb-Proliferation_DEGs-gene

Genes (627): A1CF AADAC AASS ABCA6 ABCA8 ABCB11 ABCC2 ABCD3 ABCG5 ABCG8 ABLIM3 ACAD11 ACADSB ACADVL ACAT1 ACBD5 ACO1 ACOT12 ACOT4 ACOX2 ACSL3 ACSM4 ACSM5 ACVR1 ADH4 ADH5 ADIPOR2 ADK ADTRP AFM AFMID AFP AGMAT AGMO AGPAT3 AGT AGXT AGXT2 AHSG AIG1 AK4 AKR1C2 AKR1D1 AKT1S1 ALAS1 ALB ALDH1A1 ALDH1B1 ALDH1L1 ALDH4A1 ALDH5A1 ALDH6A1 ALDH7A1 ALDH8A1 ALDOB ALG5 ALKBH7 AMBP AMFR AMN1 AMT ANGPTL3 ANKH ANKS4B AOX1 APCS APOA2 APOA4 APOB APOH APOM APOOL AQP9 ARHGEF10L ARL3 ARL5C ARSG ARSL ASB13 ASB4 ASGR1 ASGR2 ASL ASPH ASPSCR1 ATIC ATP11A ATP8B1 BACE1 BBOX1 BCKDHB BCKDK BCO1 BDH1 BDH2 BEX1 BEX3 BHMT BKGD BOK BPHL C1orf115 C1orf210 C1orf53 C2orf72 C3 C4A C4BPB C5 C6 C8A C8B C8G C9 CA14 CA5A CALR3 CARNS1 CBR4 CCL16 CD320 CDH1 CDHR5 CDO1 CEBPA CELSR2 CERS4 CES3 CGNL1 CHLSN CHPF CHRD CHST13 CIDEB CLDN1 CLDN14 CLDN4 CLPX CLU CLUH CMBL CMTM8 COMT COPS7A COQ8A COQ9 CP CPB2 CPN1 CPN2 CPS1 CPT2 CREB3L3 CRLS1 CROT CRP CRYAB CRYZ CSAD CTH CTSL CYP1A1 CYP27A1 CYP2E1 CYP39A1 CZIB DAB1 DAO DCPS DDC DERL2 DGAT2 DHCR7 DHDH DHRS4 DHTKD1 DIO1 DIPK2A DMAC2L DMGDH DNAJA3 DNAJC12 DNAJC22 DNAJC3 DNPH1 DPYS DSP EBPL ECH1 ECHDC2 ECHDC3 EEF2K EGFR EHHADH ELOVL2 ELOVL6 ENDOG ENTPD8 EPHX1 EPS8L2 ERG28 ESRP2 ETFRF1 ETNK2 ETNPPL ETV1 EVA1A EXTL1 F10 F11 F12 F13B F2 F3 F5 F7 F9 FADS1 FADS2 FADS6 FAH FAM110C FAM162A FAM20A FBLN1 FBXW5 FDFT1 FETUB FGA FGB FGD6 FGF21 FGFR3 FGFR4 FGFRL1 FGG FGL1 FKBP1B FLNB FMO1 FMO3 FMO5 FN3K FOLR3 FOXA1 FOXA2 FOXA3 FOXRED1 FTCD FUBP3 FURIN G6PC1 GALE GALM GAMT GART GAS2 GBA3 GBE1 GC GCAT GCDH GCKR GGH GHR GJB1 GLCE GLDC GLS2 GLUD1 GLYCTK GNE GNMT GOT1 GPC4 GPD1 GPHN GPLD1 GPRC5C GPT2 GRAMD1C GRHPR GRINA GRTP1 GSPT2 GSTA1 GSTA4 GSTK1 GSTT4 GSTZ1 GYS2 H6PD HAAO HABP2 HACL2 HADHB HAO1 HAO2 HAPLN4 HGD HGFAC HHLA2 HIBADH HJV HLF HNF4A HOGA1 HOMER1 HOMER2 HPD HPN HPS5 HPX HRG HSD11B1 HSD17B10 HSD17B2 HSD17B6 HSD17B7 HSD17B8 HSDL2 IBTK IGFALS INHBC INSIG2 ISYNA1 ITIH2 ITIH3 ITIH4 IYD KBTBD6 KCNN2 KHK KIF1C KISS1 KLB KLF15 KLKB1 KMO KNG1 KRT18 KRT8 KYAT3 LACTB2 LARP1B LBP LDHD LECT2 LEPR LGR4 LHPP LIPC LNX2 LONP2 LRP5 LRRN3 LSS MACROD1 MAGED1 MAL2 MANEA MAOB MAPT MAT1A MBL2 MBNL3 MCEE MCRIP2 MET MGST2 MKNK1 MLXIPL MMAB MMADHC MMUT MOCS2 MORC4 MOSPD1 MPZL2 MRPL51 MRPS18B MRPS27 MST1 MT1A MT3 MTFR1 MTR MTTP MUL1 MVD MVK MYH14 NADK2 NAGS NDUFA6 NEIL1 NFIX NFS1 NIT1 NIT2 NLN NMRK1 NNMT NOTUM NPNT NQO2 NR0B2 NR1I2 NR2F6 NSDHL NSMF NUDT12 NUDT7 NYNRIN OCIAD2 ONECUT1 OPTN OSGIN1 OTC OXLD1 PACSIN3 PAH PAICS PALM3 PANK1 PAQR7 PBLD PCCA PCCB PCK1 PCK2 PCSK6 PCSK9 PCYT2 PDZK1 PECR PEG10 PEPD PERP PEX3 PFKFB1 PGLYRP2 PHGDH PHYH PHYHD1 PIN4 PJA1 PLA1A PLA2G12B PLG PLIN5 PLLP PLS1 PM20D2 PMM1 PMVK PNPO POLDIP2 PON1 PON3 POU2AF3 PPARA PPARGC1A PPAT PPM1L PPP1R1A PPP1R3C PRADC1 PROC PROX1 PSAT1 PSPH PTGR1 PTGR3 PTPRF PXMP2 QDPR QPRT RAB17 RAI14 RBBP9 RBKS RBP4 RCBTB1 RCL1 RDH16 RETSAT RGN RGS16 RHOD RIDA RMDN2 RNF128 RORC S100A14 S100G SAR1B SARDH SC5D SCD SCOC SDC1 SDSL SEC16B SEC24D SEL1L2 SELENOO SEPSECS SERPINA1 SERPINA11 SERPINA4 SERPINA5 SERPINA6 SERPINA7 SERPINC1 SERPIND1 SERPINF2 SFT2D2 SH3D19 SHMT1 SHMT2 SIGMAR1 SIL1 SLC12A4 SLC13A3 SLC15A2 SLC16A1 SLC16A12 SLC17A4 SLC17A9 SLC22A1 SLC22A7 SLC25A1 SLC25A13 SLC25A15 SLC25A22 SLC25A27 SLC25A41 SLC25A45 SLC25A47 SLC25A48 SLC26A1 SLC27A2 SLC2A2 SLC2A4RG SLC2A8 SLC31A1 SLC35D1 SLC35E2B SLC35F5 SLC35G1 SLC37A4 SLC38A3 SLC38A4 SLC39A5 SLC39A9 SLC41A2 SLC5A6 SLC67A1 SLC6A11 SLC6A12 SLC7A2 SLC7A3 SMLR1 SOAT2 SORBS2 SORD SPAG8 SPATA4 SPP2 ST6GAL1 STARD10 STARD4 SUCLA2 SULT2A1 TARS3 TAT TBL1XR1 TBX3 TCAF1 TCEA3 TCTA TDO2 TECTA TF TFR2 THNSL1 THOC5 THOP1 THRSP TIMELESS TIPE1 TKFC TM4SF4 TM7SF2 TMEM135 TMEM150A TMEM181 TMEM254 TMEM33 TMEM82 TMPRSS6 TMT1B TNFAIP1 TOM1L1 TPRG1L TRAP1 TSPAN12 TSPAN15 TST TTR TTYH2 TUBA8 UBXN4 UPB1 UPP2 UROC1 USE1 VTN VWCE WDR35 XDH YIF1A ZBTB45 ZHX1 ZNF444 ZPR1
Column: ADVS-11-2403095-s017.xlsb-Hepatocytes_DEGs-Unnamed_0

Genes (1015): A1CF A2M AADAC AASS ABCA6 ABCA8 ABCB11 ABCC2 ABCD3 ABCG5 ABCG8 ABHD11 ABHD5 ABLIM3 ACAA1 ACAD11 ACADM ACADS ACADSB ACADVL ACAT1 ACBD5 ACO1 ACO2 ACOT12 ACOT4 ACOX1 ACOX2 ACP2 ACSL1 ACSL3 ACSL5 ACSM4 ACSM5 ACSS3 ACVR1 ADH4 ADH5 ADI1 ADIPOR2 ADK ADTRP AFDN AFM AFMID AFP AGMAT AGMO AGPAT2 AGPAT3 AGT AGTR1 AGXT AGXT2 AHSG AIG1 AK3 AK4 AKR1A1 AKR1C2 AKR1D1 AKR7A2 AKT1S1 ALAD ALAS1 ALB ALCAM ALDH18A1 ALDH1A1 ALDH1B1 ALDH1L1 ALDH2 ALDH3A2 ALDH4A1 ALDH5A1 ALDH6A1 ALDH7A1 ALDH8A1 ALDOB ALG5 ALKBH7 AMBP AMFR AMN1 AMT ANGPTL3 ANKH ANKHD1 ANKS4B ANPEP AOX1 APBB3 APCS APMAP APOA1 APOA2 APOA4 APOB APOE APOH APOM APOOL AQP9 ARG1 ARHGEF10L ARL1 ARL3 ARL5A ARSG ARSL ASB13 ASB4 ASGR1 ASGR2 ASL ASPDH ASPH ASPSCR1 ASS1 ATF5 ATIC ATP11A ATP1B1 ATP5F1A ATP5F1C ATP5F1D ATP5IF1 ATP5MC1 ATP5MC2 ATP5MC3 ATP5ME ATP5MG ATP5MK ATP5PB ATP5PF ATP5PO ATP8B1 AURKAIP1 BACE1 BBOX1 BCKDHB BCKDK BCO1 BDH1 BDH2 BEX1 BEX3 BHMT BKGD BNIP3 BOK BPHL BTG3 C1orf115 C1orf210 C1orf53 C2 C2orf72 C3 C4A C4BPB C5 C6 C8A C8B C8G C9 CA14 CA5A CALD1 CALR CANX CARNS1 CASP6 CAT CAV2 CBR4 CCDC142 CCDC167 CCDC71L CCL16 CD14 CD302 CD320 CDC34 CDC42EP5 CDH1 CDHR5 CDO1 CEBPA CELSR2 CERS2 CERS4 CES3 CFL2 CGNL1 CHCHD5 CHLSN CHPF CHPT1 CHRD CHST13 CIB1 CIDEB CLDN1 CLDN14 CLDN4 CLPX CLU CLUH CMBL CMPK1 CMTM8 CNPY2 COBLL1 COG3 COL18A1 COMT COPS7A COPZ2 COQ8A COQ9 COX5A COX5B COX7A1 COX7A2 COX7C CP CPB2 CPED1 CPN1 CPN2 CPOX CPS1 CPT2 CRAT CREB3L3 CRLS1 CROT CRP CRYAB CRYZ CSAD CTH CTSB CTSL CTSV CXXC5 CYB5A CYC1 CYP1A1 CYP27A1 CYP2E1 CYP39A1 CYP51A1 CYP7B1 CZIB DAB1 DAB2 DAO DBI DCPS DCXR DDAH1 DDC DDI2 DDOST DDRGK1 DECR1 DERL2 DGAT2 DHCR7 DHDH DHRS3 DHRS4 DHTKD1 DIO1 DIPK2A DLD DMAC2L DMGDH DNAJA3 DNAJC12 DNAJC19 DNAJC22 DNAJC3 DNPH1 DPP4 DPYS DSC2 DSP DST DSTN DYNLL2 DYNLT1 EBPL ECH1 ECHDC1 ECHDC2 ECHDC3 ECHS1 ECI2 EEA1 EEF2K EFNA1 EGFR EHBP1 EHHADH ELOVL2 ELOVL5 ELOVL6 ENDOG ENPP2 ENTPD8 EPHX1 EPHX2 EPS8L2 ERG28 ERP29 ESRP2 ETFA ETFDH ETFRF1 ETNK2 ETNPPL ETV1 EVA1A EVI5 EXTL1 F10 F11 F12 F13B F2 F5 F7 F9 FADS1 FADS2 FADS6 FAH FAM110C FAM114A1 FAM162A FAM20A FAM20C FASN FBLN1 FBP1 FBXO21 FBXW5 FDFT1 FDPS FDX1 FERMT2 FETUB FGA FGB FGD6 FGF21 FGFR3 FGFR4 FGFRL1 FGG FGL1 FH FKBP1B FMO1 FMO3 FMO5 FN1 FN3K FNDC3A FNDC3B FOLR3 FOXA1 FOXA2 FOXA3 FOXRED1 FTCD FTL FUBP3 FURIN FZD5 G6PC1 GADD45G GALE GALK1 GALM GALT GAMT GAPDH GART GAS2 GATM GBA3 GBE1 GC GCAT GCDH GCHFR GCKR GFPT1 GGCT GGH GHITM GHR GJB1 GLCE GLDC GLRX5 GLS2 GLUD1 GLUL GLYCTK GMDS GNE GNMT GNPNAT1 GOLIM4 GORASP2 GOT1 GOT2 GPC3 GPC4 GPD1 GPD1L GPHN GPI GPLD1 GPRC5C GPT2 GRAMD1C GRHPR GRINA GRTP1 GSN GSPT2 GSTA1 GSTA4 GSTK1 GSTO1 GSTT4 GSTZ1 GYS2 H1-0 H2AJ H2BC5 H6PD HAAO HABP2 HACD3 HACL2 HADH HADHA HADHB HAO1 HAO2 HAPLN3 HAPLN4 HEBP1 HGD HGFAC HHLA2 HIBADH HIGD2A HINT1 HJV HLF HNF4A HOGA1 HOMER1 HOMER2 HPD HPGD HPN HPRT1 HPS5 HPX HRG HSD11B1 HSD17B10 HSD17B11 HSD17B12 HSD17B2 HSD17B4 HSD17B6 HSD17B7 HSD17B8 HSD3B7 HSDL2 HSP90B1 HSPA5 HSPA9 HSPD1 HSPE1 HYI IBTK IDH1 IDH2 IDI1 IGFALS IGFBP2 IGFBP4 IL1R1 IMP3 INHBC INMT INSIG2 IQGAP2 ISOC1 ISYNA1 ITIH2 ITIH3 ITIH4 IVD IYD KBTBD6 KCNN2 KDELR2 KDELR3 KGD4 KHK KIF1C KISS1 KLB KLF15 KLF9 KLKB1 KMO KNG1 KRT18 KRT8 KRTCAP2 KYAT3 KYNU LACTB LACTB2 LAP3 LAPTM4B LARP1B LARP4 LBP LDHD LECT2 LEPR LGR4 LHPP LIN7C LIPC LMAN1 LMAN2 LNX2 LONP2 LPGAT1 LRP5 LRRN3 LSS LTC4S LYPLA1 MACROD1 MAGED1 MAL2 MAN1A1 MANEA MANF MAOB MAPK6 MAPT MASP2 MAT1A MBL2 MBNL3 MCEE MCFD2 MCRIP2 MDH1 MDH2 MED8 MET MGMT MGST1 MGST2 MGST3 MICOS13 MIF MKKS MKNK1 MLXIPL MMAB MMADHC MMUT MOCS2 MORC4 MORF4L2 MOSPD1 MPC2 MPZL2 MRPL27 MRPL37 MRPL38 MRPL50 MRPL51 MRPS15 MRPS18B MRPS21 MRPS27 MSMO1 MSRB1 MST1 MT-ATP6 MT-CO1 MT-CO3 MT-CYB MT-ND4 MT1A MT3 MTARC2 MTERF3 MTFR1 MTHFD1 MTR MTTP MUL1 MVD MVK MYDGF MYH14 MYO1B NADK2 NAGS NAXE NBR1 NDRG2 NDUFA10 NDUFA11 NDUFA13 NDUFA5 NDUFA6 NDUFA9 NDUFAB1 NDUFB11 NDUFB2 NDUFB3 NDUFB4 NDUFB8 NDUFB9 NDUFC2 NDUFS1 NDUFS3 NDUFS4 NDUFS6 NDUFV1 NDUFV2 NECTIN3 NEIL1 NEK6 NFIA NFIC NFIX NFS1 NID1 NIT1 NIT2 NLN NMRK1 NNMT NNT NOTUM NPNT NQO2 NR0B2 NR1H4 NR1I2 NR2F6 NR5A2 NSDHL NSMF NUDT12 NUDT7 NUPR1 NYNRIN OCIAD2 OLFML3 ONECUT1 OPTN OSBPL1A OSGIN1 OSTC OTC OXLD1 P4HB PACSIN3 PAH PAICS PALM3 PANK1 PAQR7 PAXX PBLD PCBD1 PCCA PCCB PCK1 PCK2 PCMTD1 PCOLCE PCSK6 PCSK9 PCYOX1 PCYT2 PDHA1 PDHB PDIA3 PDIA4 PDIA6 PDK4 PDZK1 PECR PEG10 PEPD PERP PEX3 PFKFB1 PFN2 PGLYRP2 PGRMC1 PHGDH PHYH PHYHD1 PIN4 PJA1 PKLR PLA1A PLA2G12B PLEK2 PLG PLIN5 PLOD1 PLOD2 PLS1 PM20D2 PMM1 PMVK PNPO POLDIP2 PON1 PON2 PON3 POP7 POR POU2AF3 PPARA PPARGC1A PPAT PPIB PPIF PPM1L PPP1R1A PPP1R3B PPP1R3C PRADC1 PRDX3 PRDX4 PRDX5 PROC PROS1 PROX1 PSAT1 PSEN2 PSMB7 PSMC5 PSPH PTGR1 PTGR3 PTOV1 PTP4A1 PTPMT1 PTPRF PTTG1IP PXMP2 QDPR QPRT QSOX1 RAB17 RAI14 RARRES2 RBBP9 RBKS RBP4 RCBTB1 RCL1 RDH16 RETSAT REXO2 RGN RGS16 RHOD RIDA RMDN2 RNASE4 RNF128 RNPS1 ROMO1 RORC RPN1 RPS27L RRBP1 RTN4 S100A1 S100G SAR1B SARDH SC5D SCD SCOC SCP2 SDC1 SDC2 SDHB SDHC SDHD SDSL SEC16B SEC24D SEC61A1 SEC61B SEC61G SEL1L SELENBP1 SELENOI SELENOO SELENOP SEPSECS SERHL2 SERPINA1 SERPINA11 SERPINA4 SERPINA5 SERPINA6 SERPINA7 SERPINC1 SERPIND1 SERPINF1 SERPINF2 SERPING1 SFT2D2 SH3BGRL2 SH3D19 SHMT1 SHMT2 SIGMAR1 SIL1 SLC10A1 SLC12A4 SLC13A3 SLC15A2 SLC16A1 SLC16A12 SLC17A4 SLC17A9 SLC22A1 SLC22A7 SLC25A1 SLC25A13 SLC25A15 SLC25A22 SLC25A27 SLC25A33 SLC25A4 SLC25A45 SLC25A47 SLC25A48 SLC26A1 SLC27A2 SLC2A2 SLC2A4RG SLC2A8 SLC31A1 SLC35D1 SLC35E2B SLC35F5 SLC35G1 SLC37A4 SLC38A3 SLC38A4 SLC39A14 SLC39A5 SLC39A9 SLC40A1 SLC41A2 SLC5A6 SLC67A1 SLC6A11 SLC6A12 SLC7A2 SLCO2B1 SMARCA1 SMIM14 SMLR1 SNRNP25 SNX24 SOAT2 SOD1 SORBS1 SORBS2 SORD SPAG8 SPATA4 SPATS2L SPCS1 SPCS3 SPP2 SSR3 ST13 ST6GAL1 STARD10 STARD4 STAU1 SUCLA2 SUCLG1 SUCLG2 SULT2A1 SURF4 TARS3 TAT TBX3 TCAF1 TCEA3 TCTA TDO2 TECTA TENT5A TF TFG TFR2 TFRC THNSL1 THOC5 THOP1 THRSP TIMELESS TIMM8A TIMM8B TIPE1 TKFC TLE1 TM4SF1 TM4SF4 TM7SF2 TM9SF3 TMBIM6 TMED10 TMED5 TMED7 TMEM135 TMEM147 TMEM150A TMEM181 TMEM205 TMEM254 TMEM33 TMEM82 TMEM97 TMEM98 TMPRSS6 TMT1B TNFAIP1 TOM1L1 TOR1AIP2 TPRG1L TRAM1 TRAP1 TRMT112 TSPAN12 TSPAN13 TSPAN15 TSPAN6 TST TTR TTYH2 TUBA1C TUBA8 TUFM TWSG1 TXN2 TXNDC12 TXNDC17 TXNDC5 UBXN4 UGP2 UPB1 UPP2 UQCR10 UQCRC1 UQCRFS1 UQCRQ UROC1 USE1 VDAC1 VTN VWCE WDR35 XBP1 XDH YIF1A ZBTB45 ZCCHC24 ZHX1 ZMYND11 ZNF444 ZNF664 ZNHIT1 ZPR1 ZYG11B
Column: ADVS-11-2403095-s017.xlsb-Hepatocytes_DEGs-gene

Genes (939): AASDHPPT ABCF1 ABHD11 ABLIM1 ACAT2 ACSS1 ADAM9 ADK ADSS2 AHCY AKAP17A ALYREF ANAPC15 ANP32E ANXA6 AP1M1 APEX1 ARF6 ARL6IP5 ARMC1 ARPC5L ASF1B ASPM ATAD2 ATAD5 ATP5F1A ATP5F1C ATP5MC1 ATP5MC2 ATP5MC3 ATP5ME ATP5MG ATP5MK ATP5PB ATP5PF ATP5PO AURKA AURKAIP1 AURKB BANK1 BBS7 BCL11A BET1 BID BIRC5 BLNK BMS1 BRCA1 BRD7 BRIX1 BTF3 BTK BUB1 BUB1B BUB3 C11orf58 C18orf21 C1QBP CACYBP CALM3 CALR CANX CASP3 CBX3 CBX5 CCAR1 CCDC117 CCDC167 CCDC25 CCDC34 CCDC59 CCNB1 CCNB1IP1 CCNB2 CCR7 CCT3 CCT4 CCT5 CCT7 CCT8 CD19 CD302 CD38 CD40 CD79A CD79B CDC20 CDC25B CDC45 CDC5L CDCA3 CDCA4 CDCA5 CDCA7 CDCA7L CDCA8 CDK2 CDK2AP1 CDK4 CDKN3 CDNF CENPA CENPE CENPF CENPH CENPM CENPN CENPS CENPU CEP55 CEP57 CFAP298 CHAF1A CHCHD1 CHCHD4 CHCHD5 CHD4 CHRAC1 CIP2A CISD2 CIT CKAP2 CKAP5 CLIC1 CLIC4 CLNS1A CLPTM1L CLSPN CMC2 CMPK1 CMSS1 CNBP CNIH1 CNPY2 COMMD8 COPA COPS2 COPS3 CORO1A COX17 COX5A COX7A2 COX8A CRELD2 CRIP1 CRK CS CSE1L CSK CTCF CTR9 CXCR4 CXXC1 CYB561A3 CYB5B CYC1 CYCS CYP51A1 DBF4 DBI DCUN1D5 DDOST DDX18 DDX21 DDX24 DDX27 DDX39A DDX46 DEK DENR DEPDC1B DERL3 DHFR DHX15 DHX9 DIABLO DIAPH3 DKC1 DLGAP5 DMAC2L DNAAF2 DNAJA2 DNAJC10 DNAJC2 DNAJC3 DNAJC7 DNAJC9 DNMT1 DNPH1 DNTTIP2 DPM1 DSCC1 DTL DTNBP1 DTYMK DUT DYRK3 E2F3 EAF2 EBF1 ECT2 EDEM1 EEF1A1 EEF1B2 EEF1G EEF2 EIF1AX EIF1B EIF2A EIF2S2 EIF3A EIF3I EIF3J EIF3L EIF3M EIF4A1 EIF4A3 EIF4B EIF4EBP1 EIF5B EIF6 ELAVL1 EMG1 ENY2 EPRS1 ERBB3 ERH ERLEC1 ERP29 ESYT1 EXO1 EZH2 EZR FABP3 FABP5 FADS3 FAM133B FAM3C FANCI FAXC FBL FBXO5 FCRLA FH FKBP3 FKBP4 FLAD1 FLNB FOXO1 FOXP1 FUBP1 FUS G3BP1 GABPA GADD45GIP1 GAR1 GCC2 GDI2 GEN1 GFER GGCT GID8 GIMAP4 GINS1 GINS2 GLCCI1 GLRX3 GMNN GNL3 GNPNAT1 GPN3 GSPT1 GTF2H3 GTF2I GTPBP4 H1-3 H1-4 H2AC20 H2AZ1 H2AZ2 H3-3A HAT1 HDAC2 HDGF HELLS HERPUD1 HIGD2A HINT1 HMGB1 HMGB2 HMGB3 HMGCS1 HMGN1 HMGN2 HMGN3 HMGN5 HMGXB4 HMMR HNRNPA0 HNRNPA1 HNRNPA2B1 HNRNPAB HNRNPD HNRNPDL HNRNPH3 HNRNPK HNRNPM HNRNPR HNRNPU HSD11B1L HSD17B10 HSP90AA1 HSP90AB1 HSP90B1 HSPA14 HSPA5 HSPA9 HSPD1 HSPE1 HUS1 HVCN1 HYOU1 HYPK IARS1 IDH2 IDI1 IFI30 IGF2BP3 IGLL5 ILF2 ILF3 IMP3 IMP4 INCENP INTS1 IPO5 IRF2 IRF4 ITGB7 JCHAIN KARS1 KBTBD8 KDELR2 KDSR KGD4 KHDRBS1 KHSRP KIF11 KIF15 KIF20B KIF22 KIF23 KIF2C KIF4A KIFC1 KNL1 KNOP1 KPNA2 KPNA3 KPNB1 KRAS LAMTOR3 LARP4 LARS1 LBR LHPP LIG1 LIMD1 LIMD2 LLPH LMAN1 LMNB1 LMTK2 LRPPRC LRRC59 LSM2 LSM5 LSM6 LSM7 LSM8 LUC7L3 LXN LY86 LYAR LYL1 MAD2L1 MAGOH MAGOHB MAK16 MALT1 MAN1A1 MANF MAZ MCM10 MCM2 MCM3 MCM4 MCM5 MCM6 MCM7 MDH1 MDH2 ME2 MED1 MED13L MED30 MEF2C MICOS13 MIF MIS18A MIS18BP1 MIX23 MKI67 MKKS MND1 MNDA MPHOSPH10 MRPL11 MRPL13 MRPL15 MRPL16 MRPL18 MRPL20 MRPL22 MRPL27 MRPL37 MRPL40 MRPL43 MRPL55 MRPL57 MRPS12 MRPS23 MRPS24 MRPS25 MRPS30 MS4A1 MSH2 MSH6 MSI2 MSMO1 MT-CYB MT-ND1 MT-ND4 MTA2 MTDH MTERF3 MTF2 MTFR2 MTSS1 MXD3 MYBL2 MYC MYO1G MZB1 NAA15 NANS NAP1L1 NAPG NARS1 NASP NCAPD2 NCAPD3 NCAPG NCAPG2 NCAPH NCBP2 NDC1 NDC80 NDUFA10 NDUFA5 NDUFAB1 NDUFAF4 NDUFB11 NDUFB3 NDUFB4 NDUFB5 NDUFB6 NDUFB7 NDUFS4 NDUFS5 NDUFS6 NDUFV1 NDUFV2 NEDD8 NEK2 NFYC NIFK NIP7 NME1 NME2 NNT NOC3L NOL7 NOLC1 NONO NOP56 NOP58 NOPCHAP1 NPM1 NPM3 NSD2 NSUN2 NT5C NT5C2 NUCKS1 NUCLEOLIN NUDC NUDT21 NUDT3 NUF2 NUP205 NUP43 NUSAP1 NUTF2 NXT1 ORC1 ORC6 OSTC OXA1L P2RY8 PABPC1 PABPN1 PAK1IP1 PALM2AKAP2 PAM16 PARM1 PARP1 PAX5 PBDC1 PBK PCBP2 PCLAF PCM1 PCNA PDCD5 PDE4B PDHB PDIA4 PDIA6 PDK1 PDS5A PDS5B PFDN2 PFDN4 PGLS PGP PHB1 PHF5A PIN1 PINX1 PLEKHA2 PLEKHF2 PLK1 PLK4 PLP2 PMPCB POLA1 POLD1 POLD3 POLE4 POLR1H POLR2D POLR2F POLR2G POLR2I POMP POP7 POU2AF1 PPA1 PPIA PPIB PPID PPIG PPIH PPIL1 PPM1G PPP1CC PPP5C PRDX1 PRDX3 PRDX4 PRDX5 PREB PRIM1 PRKD2 PRMT1 PRPF19 PRPF38A PRPF40A PRR11 PSIP1 PSMA3 PSMA4 PSMA6 PSMA7 PSMB1 PSMB2 PSMB7 PSMB8 PSMD1 PSMD7 PSMD8 PSME1 PTBP1 PTMA PTP4A2 PTRH2 PTTG1 PUF60 QRICH1 RACK1 RAD21 RAD51 RAD51AP1 RALGPS2 RALY RAN RANBP1 RASA3 RASGRP2 RBBP5 RBBP7 RBBP8 RBM14 RBM17 RBM3 RBM8A RCC2 REL RER1 REV1 RFC1 RFC2 RFC3 RFC4 RFK RIF1 RNASEH2B RNF7 RNMT RNPS1 ROMO1 RPA2 RPA3 RPIA RPL10 RPL10A RPL11 RPL14 RPL15 RPL17-C18orf32 RPL21 RPL22 RPL22L1 RPL23A RPL26L1 RPL27 RPL28 RPL29 RPL3 RPL31 RPL34 RPL36A-HNRNPH2 RPL36AL RPL39 RPL4 RPL5 RPL6 RPL7 RPL7A RPL7L1 RPLP0 RPLP2 RPN1 RPN2 RPS11 RPS12 RPS13 RPS15 RPS15A RPS16 RPS17 RPS18 RPS19 RPS2 RPS20 RPS21 RPS23 RPS25 RPS27A RPS27L RPS3 RPS3A RPS4X RPS5 RPS8 RPS9 RPSA RRBP1 RRM1 RRM2 RRP8 RSL1D1 RSL24D1 RSRC1 RTF1 RTRAF RUMY1 RUVBL1 RWDD1 SAE1 SAFB SAP30 SASS6 SBK1 SC5D SCAND1 SCAP SEC13 SEC61A1 SEC61B SEC61G SELENOH SERBP1 SERINC5 SERP1 SERPINI1 SF3A3 SF3B2 SF3B3 SF3B4 SF3B6 SFPQ SGO1 SGO2 SHCBP1 SINHCAF SIT1 SIVA1 SKA2 SKIC8 SLC25A3 SLC25A5 SLC25A6 SLC35B1 SLC39A6 SLIRP SMARCA4 SMARCB1 SMARCC1 SMARCE1 SMC1A SMC2 SMC3 SMC4 SMC6 SMCHD1 SMDT1 SMIM14 SMS SNRNP200 SNRNP40 SNRPA1 SNRPB SNRPC SNRPD1 SNRPE SNRPF SNRPG SNU13 SNX2 SP110 SPC24 SPC25 SPCS1 SPCS2 SPCS3 SPIB SPTBN1 SQLE SREBF2 SRM SRP14 SRP19 SRP54 SRP72 SRPK1 SRPRB SRRM1 SRRT SRSF1 SRSF10 SRSF2 SRSF3 SRSF4 SSB SSBP1 SSR1 SSR2 SSR3 SSR4 SSRP1 ST6GALNAC4 STMN1 STOML2 STPG4 STRAP STRBP STT3A SUCLG1 SUGT1 SUMO2 SUPT16H SUZ12 SWAP70 SYK SYNCRIP SYNE2 SYPL1 SYVN1 SZRD1 TAF1D TAF9 TASOR TBC1D7 TCEA1 TCERG1 TCF3 TCF4 TCOF1 TCP1 TERF2IP TEX30 TFAM TFDP1 TFDP2 TGS1 THOC7 THRAP3 THUMPD1 THYN1 TIFA TIMM17B TIMM23 TIMM8A TIPIN TK1 TM2D2 TMA16 TMED5 TMEM123 TMEM129 TMEM160 TMEM165 TMEM243 TMPO TMSB10 TNFRSF13C TNPO1 TOMM20 TOP1 TOP2A TOP2B TOPBP1 TP53 TPM3 TPP2 TPR TPRKB TPX2 TRAF3IP3 TRAF4 TRAP1 TRAPPC5 TRIM28 TRIM38 TRIP13 TRMT112 TRNT1 TSLIG3A TSN TSR1 TTC1 TUBA1B TUBA1C TUBB TUBB4B TXNDC5 UBE2C UBE2J1 UBE2M UBE2S UBE2T UBL5 UBLCP1 UBXN4 UCHL3 UCHL5 UFD1 UFL1 UHRF1 UNG UPF3B UQCC4 UQCR10 UQCRC1 UQCRC2 UQCRFS1 UQCRQ USP1 UTP3 UXT VBP1 VCP VDAC2 VRK1 WDR43 WDR76 WDR77 WEE1 XBP1 XPO1 XPO5 XRCC2 XTBD1 YBX1 YEATS4 YWHAB YWHAH ZBTB18 ZC3H14 ZC3H15 ZCCHC7 ZNF22 ZNF367 ZNF451 ZNF70 ZWILCH ZWINT
Column: ADVS-11-2403095-s017.xlsb-Plasma_B_cells_DEGs-gene

Genes (962): A2M ABI3BP ABLIM1 ACCS ACER3 ACTA2 ACTN1 ACTN4 ACTR10 ADA ADAMTS1 ADAMTS12 ADAMTS2 ADAMTS4 ADAMTS5 ADAMTS7 ADAMTSL2 ADAMTSL3 ADD1 ADGRA2 ADGRD1 ADGRL2 ADI1 AEBP1 AFF1 AFF4 AGO1 AGRN AGTR1 AKAP9 AKR1A1 AKT3 ALCAM ALDH1A3 AMOTL2 ANGPTL4 ANGPTL6 ANKHD1 ANKRD39 ANKRD50 ANO6 ANTKMT ANTXR1 ANTXR2 ANXA2 ANXA5 ANXA6 AOPEP AP1S2 APBB2 APLP2 APOE APP APPBP2 APPL1 ARCN1 ARF4 ARF5 ARHGAP1 ARHGAP24 ARHGAP28 ARHGAP5 ARHGAP6 ARID1B ARID5B ARL1 ARL13B ARL5A ARMC1 ARMC10 ARMCX3 ARNT ART4 ASH1L ASPH ASPN ATF3 ATF6 ATL2 ATP1A1 ATP1B1 ATP2A2 ATP2B4 ATP2C1 ATP5PF ATP8B1 ATRX ATXN10 AXL B4GALT1 BAG3 BAZ2B BCAP29 BCL7C BCL9L BET1 BEX3 BGN BICC1 BLOC1S1 BMP1 BMPR1A BMPR2 BPNT2 BRD3 BTBD7 BTG3 BZW2 C15orf40 C1QTNF1 C1QTNF2 C1orf198 C1orf21 C5orf24 C7 CACNA2D1 CALCOCO2 CALD1 CALR CALU CANX CAPN2 CASP3 CAV2 CAVIN1 CAVIN3 CBX1 CCDC80 CCDC9 CCL19 CCL2 CCN1 CCN2 CCSER2 CD151 CD63 CD81 CD9 CDC42BPA CDC42EP3 CDC42EP4 CDC42EP5 CDC50A CDH11 CDH2 CDK14 CDK2AP1 CDKN1C CETN3 CFL2 CGGBP1 CHD3 CHD6 CHD9 CHID1 CHPF CHST15 CITED2 CLEC11A CLIC4 CLSTN1 CLTB CMTM3 CNIH1 CNIH4 CNN1 CNN3 CNPY2 COL12A1 COL14A1 COL16A1 COL18A1 COL1A1 COL1A2 COL3A1 COL4A2 COL4A5 COL5A1 COL5A2 COL6A1 COL6A3 COLEC10 COLEC11 COPA COPB1 COPB2 COPG1 COPS2 COPZ2 COX4I2 COX7A1 CPED1 CPNE1 CPNE3 CPXM2 CPZ CREB3L1 CREB3L2 CREBZF CRIM1 CRIP2 CRISPLD2 CRTAP CRYAB CSDE1 CSNK1G3 CSRP1 CSRP2 CTDSP2 CTDSPL CTNNA1 CTNNB1 CTNND1 CTSF CTSH CTSV CTTN CUEDC2 CXCL12 CYBRD1 CYP20A1 CYP7B1 CYTH2 CYTH3 CZIB DAAM1 DAAM2 DAB2 DACT1 DACT3 DAG1 DCN DCTN6 DDAH2 DDB1 DDOST DEPTOR DES DESI2 DHRS3 DHX40 DIPK2A DLC1 DLG1 DMAC2 DMD DNAJB4 DNAJC1 DNAJC10 DPP7 DPT DPYSL2 DSEL DST DSTN DUSP6 DVL3 DYNC1H1 DYNC1I2 DYNC1LI2 DYNLL1 DYNLT1 EBF1 ECHDC2 ECM2 EDNRA EDNRB EEA1 EEF1A1 EEF1G EEF2 EFEMP2 EFR3A EGR1 EHBP1 EIF2A EIF4A2 EIF4EBP2 EIF4G2 ELK3 EMB EMC10 EMID1 EMILIN1 EML4 EMP1 EMP3 ENAH ENG ENY2 EPAS1 EPB41L2 EPHA3 EPHA7 EPS8 ERGIC2 ERGIC3 ERLEC1 ERP29 ETV1 EVA1B FAM114A1 FAM133B FAM13C FAM180A FAM3C FAP FARP1 FBLIM1 FBLN1 FBLN5 FBN1 FBXL3 FBXO11 FBXO21 FBXO22 FCGRT FERMT2 FGF2 FGFR1 FHIP2A FHL1 FHL2 FILIP1 FILIP1L FJX1 FKBP10 FKBP14 FKBP7 FKBP9 FLNA FLRT2 FMOD FN1 FNDC1 FNDC3A FNDC3B FOLR3 FOS FOSB FOXO3 FOXS1 FRMD3 FRMD6 FRZB FSTL1 GAB1 GADD45A GADD45B GADD45G GALK2 GATA4 GATA6 GCC2 GEM GFPT1 GINM1 GJC1 GLG1 GLT8D1 GLUL GNA12 GNAI1 GNAS GOLGA7 GOLIM4 GOLM2 GORASP2 GPAA1 GPC3 GPC6 GPM6B GPX7 GPX8 GRSF1 GSN GTF2E2 GUCY1A1 GUCY1B1 H2AJ HACD2 HACD3 HADHA HAND2 HBP1 HECTD1 HES1 HEYL HGF HIPK3 HMCN1 HOOK3 HOXB2 HPGD HSBP1 HSP90B1 HSPB6 HSPG2 HTRA1 HYCC1 HYI ID1 ID3 ID4 IDUA IFRD1 IFT46 IGFBP4 IGFBP5 IGFBP7 IKBIP IL13RA1 IL1R1 IL6ST ILK IPO5 IRS2 ISLR ISYNA1 ITFG1 ITGA1 ITGA7 ITGA9 ITGAV ITGB1 ITGB5 ITIH5 ITM2B ITPRID2 JAG1 JAK2 JAM3 KANK2 KCNS3 KCTD10 KDELR2 KDELR3 KDM5B KIAA1217 KIDINS220 KIF1B KITLG KLF10 KLF11 KLF12 KLF4 KLF9 KLHDC2 KLHDC3 KLHL24 KRTCAP2 KTN1 LAMA4 LAMB1 LAMC1 LAP3 LAPTM4A LAPTM4B LDB2 LEPROT LGALS1 LGALSL LGR4 LHFPL6 LIFR LIMA1 LIN7C LIX1L LMAN1 LMNA LOX LOXL1 LOXL2 LPP LRPAP1 LRRC17 LRRC28 LRRC32 LRRFIP2 LTBP1 LTBP2 LTBP3 LTBP4 LTC4S LUZP1 MACF1 MAFF MAGED1 MAMDC4 MAN2A1 MANF MAP1B MAP1LC3A MAP3K20 MAP4K3 MAP4K4 MAP4K5 MAP7D1 MATN2 MAZ MBNL2 MBTPS1 MCAM MCRIP1 MDK MED13L MED31 MEF2C MEIS1 MESD MEX3D MFAP2 MFAP4 MFGE8 MFHAS1 MFRP MGMT MGP MIB1 MINDY1 MMP14 MMP2 MMP23B MORF4L1 MORF4L2 MPDZ MPRIP MPZL1 MRC2 MRPL27 MRPL33 MRPS21 MSRB3 MT-ND4L MTARC2 MTSS2 MTUS1 MXRA8 MYC MYDGF MYH11 MYL9 MYLK MYO1C NAB1 NBEA NBR1 NCK2 NCKAP1 NDN NDRG2 NDUFA11 NDUFB5 NDUFC2 NDUFS4 NDUFS6 NECTIN3 NEK7 NENF NEO1 NET1 NEURL1B NEXN NF1 NFE2L1 NFE2L2 NFIA NFIB NFIC NFIX NGF NGFR NHERF2 NID1 NID2 NKTR NONO NOTCH3 NOVA1 NPEPPS NPNT NPTN NR1H4 NR2F1 NR2F2 NREP NRP1 NRXN1 NSMCE1 NSRP1 NUCKS1 OAZ2 OGN OLFML2B OLFML3 OSTC P3H1 P3H2 P3H3 P3H4 P4HA1 P4HA2 P4HB PALLD PALM2AKAP2 PAM PARVA PAWR PBDC1 PBX1 PCDH18 PCDHGA4 PCGF3 PCM1 PCMTD1 PCOLCE PCYOX1 PCYT1A PDE1A PDE5A PDGFA PDGFD PDGFRA PDGFRB PDGFRL PDIA3 PDIA4 PDIA6 PDK4 PDLIM1 PDLIM7 PEAR1 PELO PFN2 PGAP1 PGRMC1 PHACTR2 PHLDA2 PHLDB1 PHLDB2 PHTF2 PIGT PKD1 PKDCC PKIA PKIG PKN2 PLAC9 PLCB1 PLCL1 PLK2 PLOD1 PLOD2 PLPP1 PLS3 PLSCR4 PLXDC2 PMEPA1 PMP22 PNISR POLDIP3 POLR2B POP7 POSTN PPIB PPIC PPP1CB PPP1R14A PPP1R14B PPP1R21 PPP2CB PPP3CB PRDX4 PRELP PRKAR2B PRKCSH PRNP PROS1 PRP4K PRRC1 PRRC2B PRSS23 PTGES PTH1R PTN PTOV1 PTPA PTPN13 PTPRG PTPRK PTPRS PTTG1IP PXDN QKI QRICH1 QSER1 QSOX1 RAB11B RAB18 RAB2A RAB34 RAB6A RABAC1 RABGAP1L RAMP1 RARRES2 RASD1 RASL11A RASL12 RBFOX2 RBMS1 RBMS3 RBP1 RBPJ RBPMS RCN2 RCSD1 RECK REEP3 REXO2 RFTN2 RHBDF1 RHEB RHOB RNASE4 RNASEH2C RND3 RNF169 RNF19A RNF38 ROBO1 ROCK2 RPL17-C18orf32 RPL22L1 RPL7 RPN1 RPN2 RPUSD1 RRAS RRBP1 RRP15 RSF1 RSU1 RTN4 RTRAF RUNX1T1 S100A11 SAMD4A SASH1 SCAND1 SCARF2 SDC2 SDF4 SEC23A SEC24D SEC31A SEC61B SEC61G SEC62 SEC63 SEL1L SELENOM SELENOW SEMA3D SEMA6D SENP6 SEPTIN10 SEPTIN11 SEPTIN2 SEPTIN7 SEPTIN8 SERINC1 SERINC3 SERINC5 SERPINE2 SERPINF1 SERPING1 SERPINH1 SESN1 SESN3 SESTD1 SETD5 SFRP1 SGCE SH3PXD2A SLC16A1 SLC22A17 SLC30A7 SLC39A7 SLC40A1 SLC44A1 SLC7A2 SLC8A1 SLIT2 SLIT3 SMAD5 SMAP1 SMARCA1 SMIM14 SMTN SNAI2 SNTB2 SNX18 SNX9 SOCS3 SOCS5 SORBS1 SOX6 SPAG9 SPARC SPARCL1 SPATS2L SPIN1 SPON1 SPON2 SPRED1 SPRY1 SPTBN1 SRP19 SRPX SSPN SSR2 STAU1 STOM STRN3 STT3B SURF4 SVEP1 SYNE2 SYNPO2 SYPL1 SYTL2 TAGLN TANC1 TARDBP TASOR TAX1BP3 TBCA TCAF1 TCEA2 TCF12 TCF4 TCF7L2 TEAD1 TENT5A TET1 TFG TFPI2 TGFB2 TGFB3 TGFBR2 TGFBR3 TGIF1 TGM2 THBS1 THBS2 THRA TIA1 TIMP1 TIMP3 TJP1 TLE1 TM2D1 TM2D2 TM4SF1 TM9SF2 TM9SF3 TMBIM1 TMED10 TMED3 TMED4 TMED7 TMEFF2 TMEM106B TMEM147 TMEM205 TMEM263 TMEM47 TMEM65 TMEM98 TMX4 TNFSF12 TNPO1 TNRC18 TNRC6A TNS1 TNS2 TOMM7 TOP2B TPM1 TPM2 TPM4 TPP1 TPST1 TRIB2 TRIM44 TRMT112 TSC22D1 TSKU TSLIG3A TSPAN3 TSPAN6 TTC14 TTC3 TUBA1B TUBB4B TWSG1 TXNDC12 TXNDC5 TXNIP UACA UAP1 UBC UBE2E3 UGDH UQCR10 USP47 VASN VCAN VCL VEZF1 VGLL3 VGLL4 VIM VLDLR VMP1 VSTM4 WASF3 WASL WBP1L WFDC1 WSB1 WSB2 WWTR1 XBP1 XPO4 YAP1 YIF1A YIPF2 YIPF3 YIPF5 ZBED5 ZBTB16 ZBTB20 ZBTB38 ZCCHC14 ZCCHC17 ZCCHC24 ZEB2 ZFP36 ZFP36L1 ZFPM2 ZFR ZFYVE16 ZFYVE21 ZMYND11 ZNF148 ZNF260 ZNF277 ZNF428 ZNF532 ZNF664
Column: ADVS-11-2403095-s017.xlsb-HSC_DEGs-gene

Paper: PMC11321654 (part 4 of 9)
